Paper: PMC5804087
Source: Rummagene, which extracts columns of genes from supplementary tables. Genes are given as human symbols even where the study used another organism, and not in the table's order.

Column: 13059_2018_1388_MOESM1_ESM.xlsx-S7-S7_GRCh38_coordinates_of_HLA_genes
Caption: known. We tested with simulated data and real data with previously validated HLA types (NA**1**)  Supplementary tables with descriptions. (XLSX 70 kb)
Genes (24): HLA-DMA, HLA-C, HLA-B, HFE, HLA-DPB1, HLA-DOB, HLA-DRB1, TAP1, HLA-DRB5, HLA-G, HLA-DQA2, HLA-DPA1, HLA-DQB1, HLA-DQB2, HLA-E, HLA-A, HLA-DRA, MICA, HLA-DOA, TAP2, HLA-DMB, MICB, HLA-DQA1, HLA-F
